Paper: PMC10891078
Source: Rummagene, which extracts columns of genes from supplementary tables. Genes are given as human symbols even where the study used another organism, and not in the table's order.

Column: 41598_2024_51973_MOESM2_ESM.xlsx-Sheet1-GOBP_GLYCOSYLATION
Genes (246): A3GALT2, A4GNT, ABCA2, ABO, ACER2, ALG1, ALG10, ALG10B, ALG11, ALG12, ALG14, ALG1L2, ALG2, ALG3, ALG5, ALG6, ALG8, ALG9, AQP11, ARFGEF1, B3GALNT1, B3GALNT2, B3GALT1, B3GALT2, B3GALT4, B3GALT5, B3GALT6, B3GALT9, B3GAT1, B3GAT2, B3GAT3, B3GLCT, B3GNT2, B3GNT3, B3GNT4, B3GNT5, B3GNT6, B3GNT7, B3GNT8, B3GNT9, B4GALNT1, B4GALNT2, B4GALT1, B4GALT2, B4GALT3, B4GALT4, B4GALT5, B4GALT6, B4GALT7, B4GAT1, C1GALT1, C1GALT1C1, C1GALT1C1L, CHP1, CHST4, CLN5, COG1, COG2, COG3, COG4, COG5, COG6, COG7, COG8, CRPPA, DAD1, DDOST, DERL3, DHDDS, DOLK, DOLPP1, DPAGT1, DPM1, DPM2, DPM3, DPY19L1, DPY19L2, DPY19L3, DPY19L4, EDEM3, ENTPD5, EOGT, EXT1, EXT2, EXTL1, EXTL2, EXTL3, FKRP, FKTN, FUOM, FUT1, FUT2, FUT3, FUT4, FUT5, FUT6, FUT7, FUT8, FUT9, GAL3ST1, GALNT1, GALNT10, GALNT11, GALNT12, GALNT13, GALNT14, GALNT15, GALNT16, GALNT17, GALNT18, GALNT2, GALNT3, GALNT4, GALNT5, GALNT6, GALNT7, GALNT8, GALNT9, GALNTL5, GALNTL6, GBA1, GBA2, GBGT1, GCNT1, GCNT2, GCNT3, GCNT4, GCNT7, GFPT1, GFPT2, GGTA1, GLT6D1, GMPPB, GOLGA2, GORASP1, GRM7, GXYLT1, GXYLT2, IL15, KRTCAP2, LARGE1, LARGE2, MAGT1, MAN1A1, MAN1A2, MAN1B1, MAN1C1, MAN2A1, MAN2A2, MGAT1, MGAT2, MGAT3, MGAT4A, MGAT4B, MGAT4C, MGAT4D, MGAT5, MGAT5B, MLEC, MOGS, MPDU1, MT3, NAGPA, NANS, NPC1, NUDT14, NUS1, OGA, OGT, OST4, OSTC, PGM3, PIGB, PIGM, PIGV, PIGZ, PLOD1, PLOD2, PLOD3, PMM1, PMM2, POFUT1, POFUT2, POFUT3, POFUT4, POGLUT1, POGLUT2, POGLUT3, POMGNT1, POMGNT2, POMK, POMT1, POMT2, PSEN1, RAMP1, RFT1, RPN1, RPN2, RXYLT1, SERP1, SERP2, SLC35C1, SLC35H1, SLC39A8, SLC51B, SRD5A3, ST3GAL1, ST3GAL2, ST3GAL3, ST3GAL4, ST3GAL5, ST3GAL6, ST6GAL1, ST6GAL2, ST6GALNAC1, ST6GALNAC2, ST6GALNAC3, ST6GALNAC4, ST6GALNAC5, ST6GALNAC6, ST8SIA1, ST8SIA2, ST8SIA3, ST8SIA4, ST8SIA5, ST8SIA6, STT3A, STT3B, TET1, TET2, TET3, TMEM165, TMEM258, TMEM59, TMTC1, TMTC2, TMTC3, TMTC4, TRAK1, TRIP11, TUSC3, UBE2J1, UGGT1, UGGT2, VEGFB, XXYLT1

Column: 41598_2024_51973_MOESM2_ESM.xlsx-Sheet1-GOBP_PROTEIN_N_LINKED_GLYCOSYLATION
Genes (70): ALG1, ALG10, ALG10B, ALG11, ALG12, ALG14, ALG2, ALG3, ALG5, ALG6, ALG8, ALG9, B4GALNT2, B4GALT1, B4GALT7, DAD1, DDOST, DERL3, DHDDS, DOLK, DOLPP1, DPAGT1, ENTPD5, EXT2, FUT3, FUT5, FUT6, FUT8, FUT9, GAL3ST1, GFPT1, GFPT2, GORASP1, KRTCAP2, MAGT1, MAN1C1, MGAT1, MGAT2, MGAT3, MGAT4A, MGAT4B, MGAT4C, MGAT4D, MGAT5, MGAT5B, MLEC, MOGS, MPDU1, NUDT14, NUS1, OST4, OSTC, PGM3, PMM1, PMM2, RFT1, RPN1, RPN2, SLC39A8, SRD5A3, ST3GAL1, ST6GAL1, STT3A, STT3B, TMEM165, TMEM258, TUSC3, UBE2J1, UGGT1, UGGT2

Column: 41598_2024_51973_MOESM2_ESM.xlsx-Sheet1-REACTOME_ASPARAGINE_N_LINKED_GLYCOSYLATION
Genes (305): ACTR10, ACTR1A, ALG1, ALG10, ALG10B, ALG11, ALG12, ALG13, ALG14, ALG2, ALG3, ALG5, ALG6, ALG8, ALG9, AMDHD2, AMFR, ANK1, ANK2, ANK3, ANKRD28, ARCN1, AREG, ARF1, ARF3, ARF4, ARF5, ARFGAP1, ARFGAP2, ARFGAP3, ASGR1, ASGR2, B4GALNT2, B4GALT1, B4GALT2, B4GALT3, B4GALT4, B4GALT5, B4GALT6, BET1, BET1L, CALR, CANX, CAPZA1, CAPZA2, CAPZA3, CAPZB, CD55, CD59, CGA, CHST10, CHST8, CMAS, CNIH1, CNIH2, CNIH3, COG1, COG2, COG3, COG4, COG5, COG6, COG7, COG8, COL7A1, COPA, COPB1, COPB2, COPE, COPG1, COPG2, COPZ1, COPZ2, CSNK1D, CTSA, CTSC, CTSZ, DAD1, DCTN1, DCTN2, DCTN3, DCTN4, DCTN5, DCTN6, DDOST, DERL1, DERL2, DHDDS, DOLK, DOLPP1, DPAGT1, DPM1, DPM2, DPM3, DYNC1H1, DYNC1I1, DYNC1I2, DYNC1LI1, DYNC1LI2, DYNLL1, DYNLL2, EDEM1, EDEM2, EDEM3, ENGASE, F5, F8, FCSK, FOLR1, FPGT, FUCA1, FUOM, FUT3, FUT8, GANAB, GBF1, GFPT1, GFPT2, GFUS, GLB1, GMDS, GMPPA, GMPPB, GNE, GNPNAT1, GOLGA2, GOLGB1, GORASP1, GOSR1, GOSR2, GRIA1, INS, KDELR1, KDELR2, KDELR3, LHB, LMAN1, LMAN1L, LMAN2, LMAN2L, MAGT1, MAN1A1, MAN1A2, MAN1B1, MAN1C1, MAN2A1, MAN2A2, MANEA, MARCHF6, MCFD2, MGAT1, MGAT2, MGAT3, MGAT4A, MGAT4B, MGAT4C, MGAT5, MIA2, MIA3, MLEC, MOGS, MPDU1, MPI, MVD, NAGK, NANP, NANS, NAPA, NAPB, NAPG, NEU1, NEU2, NEU3, NEU4, NGLY1, NPL, NSF, NUDT14, NUS1, OS9, PDIA3, PGM3, PMM1, PMM2, PPP6C, PPP6R1, PPP6R3, PREB, PRKCSH, PSMC1, RAB1A, RAB1B, RAD23B, RENBP, RFT1, RNF103, RNF139, RNF185, RNF5, RPN1, RPN2, RPS27A, SAR1B, SCFD1, SEC13, SEC16A, SEC16B, SEC22A, SEC22B, SEC22C, SEC23A, SEC23IP, SEC24A, SEC24B, SEC24C, SEC24D, SEC31A, SEL1L, SERPINA1, SLC17A5, SLC35A1, SLC35C1, SPTA1, SPTAN1, SPTB, SPTBN1, SPTBN2, SPTBN4, SPTBN5, SRD5A3, ST3GAL1, ST3GAL2, ST3GAL3, ST3GAL4, ST3GAL5, ST3GAL6, ST6GAL1, ST6GAL2, ST6GALNAC1, ST6GALNAC2, ST6GALNAC3, ST6GALNAC4, ST6GALNAC5, ST6GALNAC6, ST8SIA1, ST8SIA2, ST8SIA3, ST8SIA4, ST8SIA5, ST8SIA6, STT3A, STX17, STX5, SYVN1, TBC1D20, TFG, TGFA, TMED10, TMED2, TMED3, TMED7, TMED9, TMEM115, TRAPPC1, TRAPPC10, TRAPPC2, TRAPPC2L, TRAPPC3, TRAPPC4, TRAPPC5, TRAPPC6A, TRAPPC6B, TRAPPC9, TRIM13, TUBA1A, TUBA1B, TUBA1C, TUBA3C, TUBA3D, TUBA3E, TUBA4A, TUBA4B, TUBA8, TUBAL3, TUBB1, TUBB2A, TUBB2B, TUBB3, TUBB4A, TUBB4B, TUBB6, TUBB8, TUBB8B, TUSC3, UAP1, UBA52, UBB, UBC, UBXN1, UGGT1, UGGT2, UMOD, USO1, VCP, YKT6

Column: 41598_2024_51973_MOESM2_ESM.xlsx-Sheet1-REACTOME_DISEASES_OF_GLYCOSYLATION
Genes (142): ACAN, ADAMTS1, ADAMTS10, ADAMTS12, ADAMTS13, ADAMTS14, ADAMTS15, ADAMTS16, ADAMTS17, ADAMTS18, ADAMTS19, ADAMTS2, ADAMTS20, ADAMTS3, ADAMTS4, ADAMTS5, ADAMTS6, ADAMTS7, ADAMTS8, ADAMTS9, ADAMTSL1, ADAMTSL2, ADAMTSL3, ADAMTSL4, ADAMTSL5, AGRN, ALG1, ALG11, ALG12, ALG13, ALG14, ALG2, ALG3, ALG6, ALG8, ALG9, B3GALT6, B3GAT3, B3GLCT, B4GALT1, B4GALT7, B4GAT1, BCAN, BGN, C1GALT1, C1GALT1C1, CFP, CHST14, CHST3, CHST6, CHSY1, CSPG4, CSPG5, CTSA, DAG1, DCN, DHDDS, DOLK, DPAGT1, DPM1, DPM2, DPM3, EXT1, EXT2, FMOD, GALE, GALK1, GALNT12, GALNT3, GALT, GFPT1, GLB1, GNE, GPC1, GPC2, GPC3, GPC4, GPC5, GPC6, HEXA, HEXB, HSPG2, KERA, LARGE1, LFNG, LUM, MAN1B1, MGAT2, MOGS, MPDU1, MPI, MUC1, MUC12, MUC13, MUC15, MUC16, MUC17, MUC20, MUC21, MUC3A, MUC4, MUC5AC, MUC5B, MUC6, MUC7, MUCL1, NCAN, NEU1, NOTCH1, NOTCH2, NOTCH3, NOTCH4, NUS1, OGN, OMD, PAPSS2, PGM1, PMM2, POMGNT1, POMT1, POMT2, PRELP, RFT1, SBSPON, SDC1, SDC2, SDC3, SDC4, SEMA5A, SEMA5B, SLC26A2, SPON1, SPON2, SRD5A3, ST3GAL3, THBS1, THBS2, THSD1, THSD4, THSD7A, THSD7B, VCAN

Column: 41598_2024_51973_MOESM2_ESM.xlsx-Sheet1-REACTOME_O_LINKED_GLYCOSYLATION_OF_MUCINS
Genes (62): A4GNT, B3GNT2, B3GNT3, B3GNT4, B3GNT5, B3GNT6, B3GNT7, B3GNT8, B3GNT9, B4GALT5, B4GALT6, C1GALT1, C1GALT1C1, CHST4, GALNT1, GALNT10, GALNT11, GALNT12, GALNT13, GALNT14, GALNT15, GALNT16, GALNT17, GALNT18, GALNT2, GALNT3, GALNT4, GALNT5, GALNT6, GALNT7, GALNT8, GALNT9, GALNTL5, GALNTL6, GCNT1, GCNT3, GCNT4, GCNT7, MUC1, MUC12, MUC13, MUC15, MUC16, MUC17, MUC20, MUC21, MUC3A, MUC4, MUC5AC, MUC5B, MUC6, MUC7, MUCL1, QTGAL, ST3GAL1, ST3GAL2, ST3GAL3, ST3GAL4, ST6GAL1, ST6GALNAC2, ST6GALNAC3, ST6GALNAC4

Column: 41598_2024_51973_MOESM2_ESM.xlsx-Sheet1-Gene
Genes (550): A3GALT2, A4GNT, ABCA2, ABO, ACAN, ACER2, ACTR10, ACTR1A, ADAMTS1, ADAMTS10, ADAMTS12, ADAMTS13, ADAMTS14, ADAMTS15, ADAMTS16, ADAMTS17, ADAMTS18, ADAMTS19, ADAMTS2, ADAMTS20, ADAMTS3, ADAMTS4, ADAMTS5, ADAMTS6, ADAMTS7, ADAMTS8, ADAMTS9, ADAMTSL1, ADAMTSL2, ADAMTSL3, ADAMTSL4, ADAMTSL5, AGRN, ALG1, ALG10, ALG10B, ALG11, ALG12, ALG13, ALG14, ALG1L2, ALG2, ALG3, ALG5, ALG6, ALG8, ALG9, AMDHD2, AMFR, ANK1, ANK2, ANK3, ANKRD28, AQP11, ARCN1, AREG, ARF1, ARF3, ARF4, ARF5, ARFGAP1, ARFGAP2, ARFGAP3, ARFGEF1, ASGR1, ASGR2, B3GALNT1, B3GALNT2, B3GALT1, B3GALT2, B3GALT4, B3GALT5, B3GALT6, B3GALT9, B3GAT1, B3GAT2, B3GAT3, B3GLCT, B3GNT2, B3GNT3, B3GNT4, B3GNT5, B3GNT6, B3GNT7, B3GNT8, B3GNT9, B4GALNT1, B4GALNT2, B4GALT1, B4GALT2, B4GALT3, B4GALT4, B4GALT5, B4GALT6, B4GALT7, B4GAT1, BCAN, BET1, BET1L, BGN, C1GALT1, C1GALT1C1, C1GALT1C1L, CALR, CANX, CAPZA1, CAPZA2, CAPZA3, CAPZB, CD55, CD59, CFP, CGA, CHP1, CHST10, CHST14, CHST3, CHST4, CHST6, CHST8, CHSY1, CLN5, CMAS, CNIH1, CNIH2, CNIH3, COG1, COG2, COG3, COG4, COG5, COG6, COG7, COG8, COL7A1, COPA, COPB1, COPB2, COPE, COPG1, COPG2, COPZ1, COPZ2, CRPPA, CSNK1D, CSPG4, CSPG5, CTSA, CTSC, CTSZ, DAD1, DAG1, DCN, DCTN1, DCTN2, DCTN3, DCTN4, DCTN5, DCTN6, DDOST, DERL1, DERL2, DERL3, DHDDS, DOLK, DOLPP1, DPAGT1, DPM1, DPM2, DPM3, DPY19L1, DPY19L2, DPY19L3, DPY19L4, DYNC1H1, DYNC1I1, DYNC1I2, DYNC1LI1, DYNC1LI2, DYNLL1, DYNLL2, EDEM1, EDEM2, EDEM3, ENGASE, ENTPD5, EOGT, EXT1, EXT2, EXTL1, EXTL2, EXTL3, F5, F8, FCSK, FKRP, FKTN, FMOD, FOLR1, FPGT, FUCA1, FUOM, FUT1, FUT2, FUT3, FUT4, FUT5, FUT6, FUT7, FUT8, FUT9, GAL3ST1, GALE, GALK1, GALNT1, GALNT10, GALNT11, GALNT12, GALNT13, GALNT14, GALNT15, GALNT16, GALNT17, GALNT18, GALNT2, GALNT3, GALNT4, GALNT5, GALNT6, GALNT7, GALNT8, GALNT9, GALNTL5, GALNTL6, GALT, GANAB, GBA1, GBA2, GBF1, GBGT1, GCNT1, GCNT2, GCNT3, GCNT4, GCNT7, GFPT1, GFPT2, GFUS, GGTA1, GLB1, GLT6D1, GMDS, GMPPA, GMPPB, GNE, GNPNAT1, GOLGA2, GOLGB1, GORASP1, GOSR1, GOSR2, GPC1, GPC2, GPC3, GPC4, GPC5, GPC6, GRIA1, GRM7, GXYLT1, GXYLT2, HEXA, HEXB, HSPG2, IL15, INS, KDELR1, KDELR2, KDELR3, KERA, KRTCAP2, LARGE1, LARGE2, LFNG, LHB, LMAN1, LMAN1L, LMAN2, LMAN2L, LUM, MAGT1, MAN1A1, MAN1A2, MAN1B1, MAN1C1, MAN2A1, MAN2A2, MANEA, MARCHF6, MCFD2, MGAT1, MGAT2, MGAT3, MGAT4A, MGAT4B, MGAT4C, MGAT4D, MGAT5, MGAT5B, MIA2, MIA3, MLEC, MOGS, MPDU1, MPI, MT3, MUC1, MUC12, MUC13, MUC15, MUC16, MUC17, MUC20, MUC21, MUC3A, MUC4, MUC5AC, MUC5B, MUC6, MUC7, MUCL1, MVD, NAGK, NAGPA, NANP, NANS, NAPA, NAPB, NAPG, NCAN, NEU1, NEU2, NEU3, NEU4, NGLY1, NOTCH1, NOTCH2, NOTCH3, NOTCH4, NPC1, NPL, NSF, NUDT14, NUS1, OGA, OGN, OGT, OMD, OS9, OST4, OSTC, PAPSS2, PDIA3, PGM1, PGM3, PIGB, PIGM, PIGV, PIGZ, PLOD1, PLOD2, PLOD3, PMM1, PMM2, POFUT1, POFUT2, POFUT3, POFUT4, POGLUT1, POGLUT2, POGLUT3, POMGNT1, POMGNT2, POMK, POMT1, POMT2, PPP6C, PPP6R1, PPP6R3, PREB, PRELP, PRKCSH, PSEN1, PSMC1, QTGAL, RAB1A, RAB1B, RAD23B, RAMP1, RENBP, RFT1, RNF103, RNF139, RNF185, RNF5, RPN1, RPN2, RPS27A, RXYLT1, SAR1B, SBSPON, SCFD1, SDC1, SDC2, SDC3, SDC4, SEC13, SEC16A, SEC16B, SEC22A, SEC22B, SEC22C, SEC23A, SEC23IP, SEC24A, SEC24B, SEC24C, SEC24D, SEC31A, SEL1L, SEMA5A, SEMA5B, SERP1, SERP2, SERPINA1, SLC17A5, SLC26A2, SLC35A1, SLC35C1, SLC35H1, SLC39A8, SLC51B, SPON1, SPON2, SPTA1, SPTAN1, SPTB, SPTBN1, SPTBN2, SPTBN4, SPTBN5, SRD5A3, ST3GAL1, ST3GAL2, ST3GAL3, ST3GAL4, ST3GAL5, ST3GAL6, ST6GAL1, ST6GAL2, ST6GALNAC1, ST6GALNAC2, ST6GALNAC3, ST6GALNAC4, ST6GALNAC5, ST6GALNAC6, ST8SIA1, ST8SIA2, ST8SIA3, ST8SIA4, ST8SIA5, ST8SIA6, STT3A, STT3B, STX17, STX5, SYVN1, TBC1D20, TET1, TET2, TET3, TFG, TGFA, THBS1, THBS2, THSD1, THSD4, THSD7A, THSD7B, TMED10, TMED2, TMED3, TMED7, TMED9, TMEM115, TMEM165, TMEM258, TMEM59, TMTC1, TMTC2, TMTC3, TMTC4, TRAK1, TRAPPC1, TRAPPC10, TRAPPC2, TRAPPC2L, TRAPPC3, TRAPPC4, TRAPPC5, TRAPPC6A, TRAPPC6B, TRAPPC9, TRIM13, TRIP11, TUBA1A, TUBA1B, TUBA1C, TUBA3C, TUBA3D, TUBA3E, TUBA4A, TUBA4B, TUBA8, TUBAL3, TUBB1, TUBB2A, TUBB2B, TUBB3, TUBB4A, TUBB4B, TUBB6, TUBB8, TUBB8B, TUSC3, UAP1, UBA52, UBB, UBC, UBE2J1, UBXN1, UGGT1, UGGT2, UMOD, USO1, VCAN, VCP, VEGFB, XXYLT1, YKT6

Column: 41598_2024_51973_MOESM3_ESM.xlsx-补充表2-gene
Genes (53): ACAN, ADAMTS15, ADAMTS18, ADAMTS6, B3GNT9, BCAN, BGN, C1GALT1C1L, CALR, CHST14, CSPG4, CSPG5, CTSC, DAG1, DOLK, F5, FMOD, FUT2, GALNT1, GALNT10, GALNT12, GALNT13, GPC2, GPC3, GPC4, GPC6, HSPG2, LFNG, LMAN1L, LUM, MAGT1, NCAN, NEU4, NOTCH1, NOTCH2, POFUT1, RPN2, SDC1, SDC3, SEMA5A, SEMA5B, SERPINA1, SPON1, SPTB, SPTBN4, SPTBN5, ST6GAL1, ST8SIA3, THBS1, THBS2, THSD7A, TUBA1C, VCAN

Column: 41598_2024_51973_MOESM5_ESM.docx-0-Gene
Genes (11): BGN, C1GALT1C1L, CTSC, FMOD, GALNT13, NEU4, RPN2, SDC1, SERPINA1, SPTBN5, TUBA1C

Column: 41598_2024_51973_MOESM5_ESM.docx-0-Gene_1; 41598_2024_51973_MOESM5_ESM.docx-0-FeatureName
Genes (44): ADAMTS18, ADAMTS6, B3GNT9, BCAN, BGN, C1GALT1C1L, CALR, CHST14, CSPG4, CSPG5, CTSC, DAG1, DOLK, F5, FMOD, GALNT1, GALNT10, GALNT12, GALNT13, GPC2, GPC3, GPC4, GPC6, HSPG2, LFNG, LUM, MAGT1, NCAN, NEU4, NOTCH1, POFUT1, RPN2, SDC1, SERPINA1, SPON1, SPTB, SPTBN4, SPTBN5, ST8SIA3, THBS1, THBS2, THSD7A, TUBA1C, VCAN

Column: 41598_2024_51973_MOESM5_ESM.docx-1-Only_RandomForest_1
Genes (18): ADAMTS6, B3GNT9, CALR, CSPG4, CSPG5, F5, GALNT1, GALNT10, GPC2, GPC4, GPC6, LFNG, MAGT1, NCAN, SPTB, SPTBN4, THSD7A, VCAN

Column: 41598_2024_51973_MOESM5_ESM.docx-1-LASSO_AND_RandomForest_NOT_SVM-REF
Genes (5): BGN, C1GALT1C1L, CTSC, RPN2, TUBA1C

Column: 41598_2024_51973_MOESM5_ESM.docx-1-RandomForest_AND_SVM-REF_NOT_LASSO
Genes (7): ADAMTS18, BCAN, CHST14, DAG1, DOLK, NOTCH1, POFUT1
